Source: Rummagene, which extracts columns of genes from supplementary tables. Genes are given as human symbols even where the study used another organism, and not in the table's order.

Genes (6): ACSM3, AHCY, DHFR, MTHFR, MTR, MTRR
Column: Table_1.docx-0-English_Abbreviations

Paper: PMC10999573
